Gene lists read by software from the paper's tables and supplementary files (Rummagene). Names were converted to human gene symbols, whatever the organism studied; row order is not kept.

Genes (6): MT-ND5, MT-CYB, MT-ATP8, MT-ND2, MT-ND1, MT-ND6
Column: peerj-10-13265-s001.xlsx-Table_S8-Unnamed_1
Caption: 2017. The scoring and classification of pathogenicity of each prediction tool is shown in **Table S1**  Supplementary Tables  Click here for additional data file

Paper: PMC9013480
